Paper: PMC7065907
Gene lists read by software from the paper's tables and supplementary files (Rummagene). Names were converted to human gene symbols, whatever the organism studied; row order is not kept.

Column: elife-54435-supp3.xlsx-Identified_proteins_norm-Unnamed_2
Caption: followed by mass spectrometry using data-dependent acquisition to analyze co-purifying proteins (Figure 2B and **Supplementary file 3**)  Proteomic analysis of the interactome of USP16 wild-type and the catalytically-dead mutant.S3-1 Spectral counts of proteins identified on HASt-GFP, USP16(WT)- and USP16(C205S)-StHA in three independent biological replicates (I-III). S3-2 Spectral counts of proteins identified on RIOK1(WT)- and RIOK1(kd)-StHA after normalization. Spectral counts were normalized to protein length (spectral counts per 1000 amino acids) and to spectral counts of the USP16(WT)-StHA bait in replicate II after filtering against the HASt-GFP control
Genes (261): RPL13A, RPS3, PRRC2B, LYAR, RPS10, HNRNPUL1, ASCC2, PURA, RPS5, RSL1D1, EIF3J, PSMC2, PYM1, RPL14, EIF2D, SND1, RPS20, LARP4B, RPL12, BCKDK, RPS21, DDX1, RPS25, EIF3L, EIF3I, S100A8, SLX9, RPL28, EIF3M, NOC4L, SRSF3, PRRC2C, XRCC6, HNRNPM, RIOK1, PDAP1, RBM4, PABPC1, EIF4G2, ILF2, FARSA, LRRC47, RPS17, EIF4A2, RPS8, DHX30, MYBBP1A, DAP3, PRDX1, PGAM5, EIF4E, SRPK1, SERBP1, ZC3HAV1, RPL32, PDHB, EIF6, HNRNPDL, PRMT5, PES1, MCRIP2, NOB1, HNRNPAB, DBT, DARS1, LARP4, RPS24, PRRC2A, LRRC59, GIGYF2, EIF4G1, C1orf35, EIF3D, HNRNPA0, LTV1, RPL19, RPL30, RPLP0, EIF3F, ASCC3, RPL3, PARP1, RPL35, YWHAE, IGF2BP1, RPL13, RPL37A, TSLIG3A, NOP2, HDLBP, RPL10A, RRP12, EEF2, WDR77, RPL36, HERC2, RPS16, UTP14A, NPM1, RPS27L, RPL18, RPL31, HADHA, LTF, RPL27, RPL17, SRP14, RPL38, OGDH, SBDS, SSB, ZNF598, PARN, ANXA2, VIM, IGF2BP3, RPL4, RPS12, RPS4X, EIF2S3, YBX1, ERI1, RPS9, PDCD4, AKAP13, EIF3G, OTUD6B, PA2G4, RPS15A, BUD23, YTHDF3, HNRNPK, RPS27, FARSB, RARS1, MRPS7, EEF1G, CIRBP, TSR1, DIMT1, EIF3H, RPL7, EIF2S2, RPS6, CSNK1E, EIF4A1, NOP14, DDX5, RPS26, DDX17, RPS13, NSUN2, KARS1, RPS11, EIF2S1, HNRNPA2B1, RPL22, RPS29, RPS23, SRSF5, DLST, PHGDH, RIOK3, DDX21, GNL3, HNRNPD, CKAP4, KPNA2, CTNND1, RPS28, RPS18, RPLP2, EBNA1BP2, ABCE1, PNO1, XRCC5, MAP4, BRIX1, RPL6, RPL11, BCKDHA, RTRAF, RPL27A, NOL6, RPSA, CKB, DHX29, RPS14, RACK1, RPL23A, RRP1B, RPS15, RPS3A, RPN1, RTCB, NUFIP2, TRMT112, RPL9, EIF4B, EIF3C, ANXA1, RPL34, PABPC4, RPS19, RPL10, EPRS1, RPS2, SYNCRIP, SRP9, ZNF622, RPL15, G3BP1, EIF3A, CAPRIN1, MTDH, RPL5, HSPD1, BYSL, TPR, IARS1, LARP1, RPL8, FBL, PHB1, SSBP1, HNRNPA3, EIF3B, G3BP2, ILF3, STAU1, NUCLEOLIN, CCAR2, RBM42, GTF2I, DHX37, RPS7, RPL7A, EIF3E, RPL21, HADHB, HNRNPU, RBM14, RIOK2, RPL29, TRIP4, AIMP1, GTPBP4, DHX9, ACTN1, S100A9, TUT7, PRPF19, CCDC124, RPL18A, USP16, RPL24, RPL35A, RPS27A, EIF3K, RPL26, RPL23

Column: elife-54435-supp2.xlsx-Identified_proteins_norm-Unnamed_2; elife-54435-supp2.xlsx-RIOK1_kd_vs_WT-Unnamed_2
Caption: biological triplicates and the respective eluates were analyzed by mass spectrometry using data-dependent acquisition (**Supplementary file 2**)  Proteomic analysis of the RIOK1 wild-type and kinase-dead interactome S2-1 Spectral counts of proteins identified on HASt-GFP, RIOK1(WT)- and RIOK1(kd)-StHA in three independent biological replicates.S2-2 Spectral counts of proteins identified on RIOK1(WT)- and RIOK1(kd)-StHA after normalization to protein length (spectral counts per 1000 amino acids) and to spectral counts of the RIOK1(WT)-StHA bait in replicate II after filtering against the HASt-GFP control. S2-3 Comparison of the normalized spectral counts of proteins identified on RIOK1(WT)- and RIOK1(kd)-StHA. Proteins with an adjusted p value < 0.05 and an at least twofold enrichment on RIOK1(kd)-StHA (log2FC (kd vs. WT)>1) are shown in black, proteins with lower significance are depicted in dark gray (adjusted p value < 0.05 but with a log2FC < 1) or light gray (adjusted p value > 0.05)
Genes (115): RPS2, FASN, EIF3H, HNRNPH2, RTRAF, SUPT5H, SND1, RPS4X, ACP1, TRIM28, RPS10, WIZ, RPS11, MTDH, RPS5, RPS21, ASCC3, PES1, EIF1AD, CLPB, BOP1, NFS1, WDR77, GTF2I, CIRBP, PCMT1, RIOK1, RPS18, BCKDK, RPSA, DDX1, RIOK3, G3BP1, EIF3E, NOB1, RPS20, PYM1, RPS24, CSNK2A2, SYNCRIP, OTUD6B, RPS15, TSLIG3A, PABPC4, PNO1, SFPQ, RPS19, EWSR1, CLNS1A, DHX9, EIF3A, RPS6, EIF3I, KHSRP, RPL8, RPS3A, LARP1, RACK1, RPS3, SNRPD3, PHB1, PDCD4, DDX5, RPS17, RPS13, RPL13, HNRNPA2B1, ATXN2, HNRNPH1, CCT3, HDLBP, EIF3D, RPS27A, RPS8, HNRNPU, USP16, FBL, PRPF6, FUS, ALYREF, EPB41L3, RPS15A, RPS28, EIF3B, IRS4, SNRNP200, RPS14, NUFIP2, TSR1, RPS23, UBE2O, RPS7, RTCB, HNRNPA1, PRMT5, PRRC2C, RPS25, FUBP1, HNRNPM, HAX1, NONO, EPRS1, TSLIG3B, RPL23A, RPS16, SERBP1, RPS9, LRRC47, CSNK2B, RPL9, CKAP4, NUCLEOLIN, LSM14A, RPL7A, RPL19
